Paper: PMC7556083
Gene lists read by software from the paper's tables and supplementary files (Rummagene). Names were converted to human gene symbols, whatever the organism studied; row order is not kept.

Column: 2616930.f1.docx-2-Supplementary_Table3_List_of_intersection_genes
Caption: Table S1: list of primary antibodies used for western blotting. Table S2: list of primer sequences. Figure S1: Proliferation of U87MG up on ITE treatment. Figure S2: COCL1, ITGA5, ITGB5 and FAK levels expression level changes upon ITE treatment. Figure S3: Venn diagram of migration related, AHR regulated, and ITE-affected genes and SMAD2/3 protein levels in human glioma U87MG cells upon ITE treatment. Table S3: list of intersection genes. Sup Figure S4: Gene set enrichment analysis were done to check AHR pathway. Supplementary Table S4 List of cytochrome family members. Video S3: full videos of Figures  Click here for additional data file
Genes (12): TUFT1 TGFB2 CAV1 SOCS5 THBS1 MYH9 FOSL2 PDGFC CAVIN1 DSE ADAM9 LOXL2
